Paper: PMC3763381
Gene lists read by software from the paper's tables and supplementary files (Rummagene). Names were converted to human gene symbols, whatever the organism studied; row order is not kept.

Column: bcj201327a.nxml--PE_PEa
Caption: phycoerythrin-Texas Red conjugate (energy coupled dye, ECD) and PE-Cy5 for the Coulter FC500 user (**Table 1**)  Standard immunophenotypic panelPBSCD117CD14CD11bCD7CD19
Genes (5): ANPEP, CD22, CD33, NCAM1, PROM1
